Paper: PMC7594512 (part 1 of 2)
Gene lists read by software from the paper's tables and supplementary files (Rummagene). Names were converted to human gene symbols, whatever the organism studied; row order is not kept.

Column: fgene-11-574661.nxml--Gene
Caption: two of 13 METcor genes including CAT and SLC25A5 were computationally validated prognostic markers (**Table 2**)  Computationally validated associations of CNAcor or METcor with OS of BRCA patientsCCNT1MGAT5BGNA13KPNA2BSDC1CATSLC25A5
Genes (7): BSDC1, CAT, CCNT1, GNA13, KPNA2, MGAT5B, SLC25A5

Column: Data_Sheet_1.xlsx-Supplementary_TableS1-Unnamed_7
Caption: CNAcor genes and 2,118 METcor genes were identified by the R package “geneCor” (See **Supplementary Table S1**)  Click here for additional data file
Genes (2099): A2M, A4GALT, AAR2, ABCA5, ABCA6, ABCC5, ABCC8, ABCD4, ABHD14A, ABHD18, ABHD8, ABI1, ABL1, ABLIM1, ABO, ABTB2, ACAA2, ACAD8, ACADS, ACADVL, ACAN, ACAT1, ACHE, ACMSD, ACO1, ACOT2, ACOX2, ACR, ACSL1, ACSL5, ACTA1, ACTG2, ACVR1, ADAM8, ADAMDEC1, ADAMTS1, ADAMTS19, ADAMTS4, ADAR, ADARB1, ADCK1, ADCY3, ADCY6, ADCY9, ADCYAP1, ADD2, ADGRE1, ADGRG2, ADGRG3, ADGRL1, ADHFE1, ADI1, ADM, ADPRH, AGA, AGBL2, AGL, AGO3, AGPAT3, AGTPBP1, AHNAK, AHR, AIF1, AIFM1, AJUBA, AKAP1, AKAP12, AKR1B10, AKT1S1, AKT2, AKTIP, ALAS2, ALDH1B1, ALDH1L1, ALDH2, ALDH9A1, ALDOC, ALOX12, ALOX5AP, ALOXE3, ALPK3, ALPL, ALX1, AMDHD1, AMDHD2, AMER2, AMH, AMPD2, AMPH, AMT, AMZ2, ANAPC11, ANGPTL2, ANGPTL4, ANKDD1A, ANKRD10, ANKRD11, ANKRD29, ANKRD33, ANKRD37, ANKRD40, ANKRD54, ANKRD9, ANP32B, ANPEP, ANXA5, AP1G1, AP1S3, AP2A2, AP5S1, APAF1, APBA1, APBA2, APH1B, API5, APIP, APLP2, APOO, APPL1, APPL2, AQP2, AQP3, AQP9, ARCN1, ARFGAP3, ARFRP1, ARHGAP22, ARHGAP26, ARHGAP4, ARHGAP5, ARHGDIB, ARHGEF25, ARID1A, ARID3A, ARL2BP, ARL4A, ARL6IP5, ARMC1, ARMC3, ARMCX1, ARNT2, ARPC4, ARRDC4, ARSF, ART4, ARVCF, ASB9, ASNS, ASNSD1, ASPHD1, ASRGL1, ASS1, ASTN2, ATF2, ATG4A, ATM, ATP13A2, ATP13A4, ATP2B2, ATP2C1, ATP5F1A, ATP5MF, ATP6V0B, ATP6V0C, ATP6V1A, ATP6V1C1, ATP6V1E2, ATP7B, ATRNL1, ATXN2L, AVP, B3GALNT1, B3GALNT2, B3GALT5, B3GAT1, B3GNT3, BABAM2, BANK1, BATF, BATF2, BBC3, BBLN, BBS10, BBS7, BCAM, BCAR1, BCAS3, BCAT1, BCCIP, BCHE, BCL2, BCL2L12, BCL7A, BCLAF1, BCR, BEX1, BEX3, BFSP1, BICDL1, BIRC5, BIRC6, BIVM, BKGD, BLK, BLTP2, BLVRA, BMERB1, BMP7, BMPR1A, BNC1, BNIPL, BOK, BPIFC, BPTF, BRAF, BRINP3, BRSK2, BSDC1, BTBD10, BTBD2, BTBD3, BTG3, BTK, C16orf78, C19orf18, C1GALT1C1, C1QC, C1orf210, C1orf52, C1orf87, C20orf96, C3, C3orf18, C6orf141, C8G, C8orf34, C9orf72, CA13, CA5B, CA8, CABIN1, CACNA1H, CACNA2D1, CACNB2, CACNG6, CADM4, CALCOCO2, CALCRL, CALD1, CALM2, CALML4, CAMK1, CAMK1G, CAMK2D, CAMKMT, CAMP, CAPG, CAPN6, CAPSL, CAPZA1, CARD10, CARD11, CARM1, CASK, CASP4, CASZ1, CAT, CATSPERT, CAV2, CBFB, CBLC, CBR1, CCDC112, CCDC38, CCDC88A, CCDC90B, CCDC91, CCDC92, CCDC9B, CCHCR1, CCIN, CCL18, CCL19, CCL26, CCM2L, CCN1, CCN2, CCN6, CCNA1, CCNB1IP1, CCNDBP1, CCNE2, CCNH, CCNL1, CCNQ, CCP110, CCR6, CCT4, CCT7, CD151, CD160, CD209, CD244, CD28, CD300LF, CD38, CD40, CD5, CD58, CD93, CD96, CDADC1, CDC37L1, CDC40, CDC42EP3, CDC5L, CDC7, CDCA2, CDCA3, CDCA7, CDH4, CDKAL1, CDKL1, CDKN1A, CDKN2AIP, CEACAM19, CEBPG, CELF1, CELSR3, CEMIP2, CENATAC, CENPI, CEP20, CEP350, CEPT1, CETN1, CFAP20, CFAP298, CFAP44, CFAP68, CFDP1, CHAD, CHAF1B, CHD1L, CHID1, CHKA, CHL1, CHMP4C, CHORDC1, CHRDL2, CHST2, CHST6, CHST7, CIAPIN1, CIDEB, CIITA, CILK1, CINP, CISD1, CKMT2, CLC, CLCN4, CLDN1, CLDN11, CLDN12, CLDN19, CLDN6, CLEC4E, CLIP1, CLIP4, CLPB, CLPTM1, CLSPN, CLUL1, CMBL, CMTM3, CMTM6, CNDP1, CNGA3, CNIH1, CNIH4, CNKSR3, CNOT1, CNOT10, CNTN1, COG5, COG6, COIL, COL10A1, COL2A1, COL4A2, COL4A3, COL4A6, COL9A3, COMMD1, COMMD4, COMMD8, COPS5, COPS8, COQ8B, COX11, COX17, COX6B1, COX7A2, COX7B, CPA4, CPA6, CPAP, CPEB4, CPLX4, CPNE4, CPNE7, CPO, CPSF3, CPT2, CPXM1, CPXM2, CRABP1, CRACR2A, CRELD2, CRHBP, CRIP3, CRISPLD1, CRKL, CRLF3, CROT, CRYAB, CRYGC, CSDE1, CSMD1, CST3, CST7, CST9L, CSTA, CSTF2T, CSTF3, CTDNEP1, CTDSPL2, CTNNAL1, CTNNBL1, CTNND1, CTPS1, CTRL, CTSB, CTSF, CTSK, CTSO, CTSV, CUBN, CWF19L2, CXCL1, CXCL14, CXCL2, CXCL6, CYB5A, CYB5B, CYB5R2, CYC1, CYGB, CYLC2, CYP11A1, CYP2E1, CYP39A1, CYP51A1, CYP7B1, CYREN, DAND5, DAPP1, DBF4, DBNDD1, DCAKD, DCBLD2, DCN, DCPS, DCTN1, DCTN4, DCUN1D5, DDAH1, DDAH2, DDB1, DDR2, DDX43, DECR1, DEFB1, DEXI, DGCR6L, DGKA, DGKD, DHX16, DHX32, DHX36, DHX58, DIAPH2, DIMT1, DIO1, DIPK1B, DIPK2A, DIRAS3, DIS3, DIS3L, DISP2, DLG5, DLX3, DMD, DMKN, DMPK, DMRT1, DMTN, DNAAF2, DNAAF4, DNAH17, DNAJB1, DNAJB13, DNAJB4, DNALI1, DNASE1L3, DNMT3A, DNTTIP2, DOCK2, DOCK3, DOCK8, DOK1, DOK5, DOP1A, DOP1B, DPH2, DPM2, DPYS, DRC9, DSC3, DSP, DTL, DTX3L, DUOXA1, DUS2, DUSP2, DUSP5, DUSP8, DYNC2I2, DYNLRB1, DYNLRB2, DYRK2, DYRK3, E2F4, EBNA1BP2, EBP, ECHS1, ECI2, ECM1, EDA2R, EDDM3B, EDN3, EDRF1, EEF1A2, EFCAB11, EFCC1, EFEMP1, EFNB3, EFTUD2, EGFR, EGLN2, EGR1, EHBP1, EHMT2, EIF1, EIF2B3, EIF2S2, EIF2S3, EIF3J, EIF4E, EIF4EBP2, EIF4ENIF1, EIF4G3, ELAPOR1, ELF3, ELK4, ELMO1, ELOVL3, ELP3, EMB, EMC3, EMILIN1, EMILIN2, EML1, EMP2, EMSY, ENOX1, ENPP3, ENTPD2, ENTPD5, ENY2, EPB41L1, EPB41L4B, EPDR1, EPHA2, EPHA4, EPHX1, EPHX2, EPS8L1, ERAL1, ERBB4, ERBIN, ERCC1, ERCC5, ERCC6L2, ERCC8, EREG, ERGIC1, ERH, ERICH1, ESM1, ESPL1, ETAA1, ETFA, ETNK2, ETV5, EXOC8, EXTL2, EXTL3, F5, F7, FABP2, FADD, FADS1, FAF1, FAH, FAIM, FAM111B, FAM135B, FAM20A, FAM222A, FAM3B, FAM3C, FAM3D, FAM50A, FAM89A, FAM91A1, FAM9C, FARP2, FASTK, FAXDC2, FBLIM1, FBXL16, FBXL19, FBXO16, FBXO17, FBXO27, FBXO36, FBXO5, FBXO8, FCER1G, FDPS, FGB, FGF10, FGF21, FGFBP2, FGFBP3, FGFR2, FHIT, FIG4, FKBP10, FKBP1B, FKBP8, FKRP, FMNL1, FMO2, FMO5, FMR1, FNDC3B, FNDC4, FOLR1, FOLR3, FOXA1, FOXA3, FOXD1, FOXJ2, FOXO1, FOXQ1, FSCN1, FST, FTSJ1, FUBP1, FUCA2, FUOM, FURIN, FUT4, FUZ, FXR1, FXYD1, FXYD2, FYCO1, FYTTD1, FZD3, FZD6, G3BP1, GABBR2, GABRB3, GABRE, GABRP, GAL, GALNS, GALNT12, GALNT13, GALNT17, GALNT4, GALNT5, GALT, GAMT, GARNL3, GAS1, GAS2L1, GBA2, GBP4, GCDH, GCNT3, GCSAM, GDI1, GDPD2, GDPD3, GDPD5, GEMIN8, GFI1, GFUS, GGPS1, GIPC2, GLB1L3, GLRA3, GLRX2, GLRX3, GLRX5, GLS, GMFG, GMNN, GNAI3, GNG5, GNGT2, GNL2, GNL3, GNLY, GOLM1, GP1BA, GPAT4, GPATCH3, GPD1L, GPHA2, GPHN, GPI, GPKOW, GPM6A, GPR160, GPR18, GPR26, GPR37, GPR75, GPR84, GPR87, GPRC5D, GPRIN1, GPX2, GPX3, GRAP2, GRB2, GRB7, GREB1, GRIA2, GRIK3, GRIN2A, GRIN2D, GRPEL1, GRSF1, GRTP1, GSPT1, GSTP1, GTF2A1, GTF2E2, GTF2F1, GTF3C2, GTF3C3, GTPBP1, GULP1, GYG2, GYPC, H1-2, H1-3, H2AC11, H2AC13, H2BC15, H2BC21, H2BC3, H2BC9, H3C10, H3C7, H3C8, H4C1, H4C13, H4C2, H4C5, H4C9, HABP4, HACD1, HACL1, HARS2, HAS1, HAVCR2, HBB, HBE1, HBEGF, HCAR1, HDAC11, HDAC8, HEBP2, HELB, HENMT1, HERC5, HERPUD1, HFE, HIC1, HIF3A, HIGD2A, HIKESHI, HIRA, HIVEP1, HLA-DOA, HLA-DRA, HNF4G, HNRNPA1, HORMAD1, HOXA11, HOXA3, HOXA7, HOXB2, HOXB4, HOXB5, HOXB8, HOXB9, HOXC10, HOXC11, HOXC5, HOXD3, HPDL, HPGD, HPN, HPS1, HR, HRC, HSD17B3, HSPA2, HSPB6, HSPB8, HTATSF1, HUS1, HUS1B, HYOU1, ICAM3, ICOS, IDH3G, IDUA, IFI16, IFNAR2, IFNGR2, IFNLR1, IFRD1, IFT172, IFT22, IFT43, IFT88, IGF1, IGF2BP2, IGFBP1, IGFBP2, IGSF9, IKBKB, IL11RA, IL17RE, IL18, IL1A, IL1R1, IL1RN, IL20RA, IL21R, IL2RG, IL7, ILF2, ILKAP, IMPDH1, INPP1, INPP5B, INPP5E, INTS11, INTS13, INTS4, INTS7, INVS, IPMK, IQCC, IQCK, IQGAP1, IQSEC1, IRAG2, IRF1, IRF2, IRF2BP2, IRF6, IRS1, ITGA3, ITGA7, ITGA8, ITGB2, ITGB3, ITGB6, ITGB7, ITGB8, ITSN1, JADE3, JAG2, JAM3, JDP2, JHY, JOSD2, JPH1, KARS1, KATNB1, KBTBD6, KBTBD8, KCNC3, KCNE4, KCNE5, KCNJ11, KCNJ16, KCNJ3, KCNK1, KCNK12, KCNK5, KCNMB4, KCNN3, KCNQ3, KCNS1, KCTD12, KCTD13, KCTD14, KCTD20, KCTD3, KDELR3, KDF1, KIF12, KIF17, KIF4A, KLF13, KLF14, KLF3, KLF5, KLHL13, KLHL6, KLHL7, KLK11, KLK14, KLK2, KLRB1, KLRG1, KRR1, KRT15, KRT16, KRT18, KRT34, KRT5, KRT6A, KRT6C, KRT8, KRTAP1-1, KRTAP19-1, KRTAP5-9, KRTCAP3, KRTDAP, KTI12, KTN1, L3MBTL1, LACC1, LACRT, LAD1, LAG3, LAGE3, LAIR1, LAIR2, LAMA1, LAMA3, LAMB3, LAMC2, LAMP2, LAMTOR5, LANCL1, LAPTM4A, LAPTM4B, LARP1, LARP7, LASP1, LAT, LBR, LCA5, LCK, LCP1, LCP2, LCTL, LDHA, LDHAL6A, LDOC1, LEP, LGI4, LGR5, LIN7A, LINGO2, LIX1, LMBRD1, LMNB1, LMNB2, LMX1B, LONRF1, LONRF2, LOXHD1, LPA, LRATD2, LRCH3, LRMDA, LRP11, LRP12, LRP6, LRPPRC, LRRC17, LRRC23, LRRC75A, LRRC8D, LRRTM3, LRSAM1, LSM1, LSM6, LTA, LTBP3, LUM, LY6K, LY75, LY86, LYPD3, LYSMD2, LYZL2, LZTS2, MACIR, MAD1L1, MAGEA10, MAGEE2, MAGOH, MAL, MALL, MAML2, MAN1A1, MAN1A2, MANEA, MAOA, MAP2K2, MAP2K3, MAP2K6, MAP3K14, MAP4K4, MAP4K5, MAP7D2, MAP9, MAPK11, MAPK13, MAPK4, MAPK8, MAPRE2, MAPRE3, MAS1, MATCAP2, MATN2, MAZ, MBNL1, MBNL2, MBP, MCAM, MCL1, MCM4, MCOLN3, MDH1, MDK, MED21, MED31, MEIS1, MEN1, MEOX1, MEST, MEX3B, MFAP5, MFGE8, MGAT3, MGAT4A, MGLL, MGP, MGST1, MICU3, MID1IP1, MIEN1, MINPP1, MIPOL1, MISP, MKI67, MKNK2, MKRN2, MKRN3, MKX, MLIP, MLPH, MMP1, MMP13, MMP14, MMP16, MMP20, MMP7, MNAT1, MOB3C, MOB4, MOBP, MOCS3, MPG, MPHOSPH6, MPZL1, MPZL3, MR1, MRE11, MRPL15, MRPL23, MRPL24, MRPL33, MRPL35, MRPL4, MRPL41, MRPS21, MS4A3, MS4A8, MSANTD3, MSH2, MST1R, MT1G, MTARC1, MTCP1, MTF1, MTG2, MTMR9, MTO1, MTPN, MTREX, MTUS1, MTX2, MXRA5, MYBBP1A, MYBL2, MYBPC3, MYC, MYCL, MYCN, MYH3, MYL6B, MYL9, MYLIP, MYNN, MYO10, MYO16, MYOZ3, NAB1, NABP1, NANOS1, NAP1L3, NAPA, NAPRT, NARS1, NBL1, NCF4, NCOR2, NCS1, NDNF, NDP, NDRG1, NDRG2, NDUFA3, NDUFA7, NDUFB6, NDUFB7, NDUFS4, NDUFV2, NEBL, NECTIN3, NEDD4, NEFH, NEIL1, NEIL2, NENF, NFATC1, NFE2L2, NFIL3, NGEF, NIBAN1, NIBAN3, NIP7, NIPBL, NKAPD1, NLRP5, NME1, NME4, NME5, NMNAT1, NMRK1, NNAT, NONO, NOS1AP, NOTCH3, NPAS3, NPAS4, NPFF, NPFFR2, NPM2, NPTX2, NR2C1, NR2E1, NRG1, NSDHL, NSG1, NSUN4, NT5C3B, NT5E, NTF3, NTRK2, NUDT12, NUDT15, NUDT5, NUDT8, NUF2, NUP160, NUP205, NUP42, NUP93, NUS1, OAS1, ODAD2, OLFML1, OPA3, ORC4, ORM2, OS9, OSBPL9, OSM, OTP, OTUB2, OVOL2, OXCT1, OXSM, OXT, OXTR, P2RX1, P3H2, P3H4, PAGE1, PALLD, PAM, PANK2, PAOX, PAQR5, PAQR9, PARD3, PARD6G, PARK7, PARP11, PARP6, PARS2, PAWR, PAX7, PBX4, PC, PCDH20, PCDH8, PCDHA9, PCDHB11, PCDHB6, PCDHGB7, PCGF3, PDCD1LG2, PDCD2L, PDCD7, PDE10A, PDE4B, PDE4D, PDE8A, PDGFRA, PDHB, PDZK1, PEG3, PEMT, PER2, PEX14, PEX7, PFKFB1, PFKFB2, PFN1, PGAP4, PGBD5, PGGT1B, PGLYRP2, PGR, PGRMC1, PHAF1, PHB1, PHF12, PHF20, PHF21B, PHKB, PHLDA1, PHPT1, PI3, PIAS3, PICK1, PIEZO2, PIGA, PIGK, PIGM, PIGP, PIGT, PIH1D1, PIK3C3, PIK3CD, PIK3R4, PIP4P1, PIP5K1B, PIR, PITX1, PKMYT1, PKN3, PKP2, PKP3, PLA2G2A, PLA2G3, PLAA, PLAAT1, PLAAT4, PLCE1, PLD4, PLD5, PLEKHA1, PLEKHF2, PLEKHG6, PLEKHN1, PLEKHS1, PLGRKT, PLOD2, PLOD3, PLPBP, PLTP, PMVK, PNLIP, PNMA1, PNMT, PNPLA4, PODXL, POLG2, POLH, PON3, POPDC1, POPDC3, PORCN, POT1, POU2AF1, POU4F1, PPARG, PPARGC1A, PPEF1, PPHLN1, PPID, PPL, PPM1M, PPOX, PPP1R13B, PPP1R14C, PPP1R16A, PPP1R17, PPP1R1A, PPP1R2, PPP1R36, PPP1R3B, PPP2R1A, PPP2R2A, PPP2R3C, PPP2R5C, PPP3R2, PPP4R3B, PPP6R2, PRDX1, PRG3, PRH2, PRKAB1, PRKAG2, PRKAG3, PRKCA, PRKCE, PRKCSH, PRNP, PROCA1, PROCR, PROM1, PROP1, PROZ, PRPF3, PRPF38B, PRPF39, PRPF8, PRR16, PRRG4, PRSS21, PRTN3, PSCA, PSMB8, PSMD10, PSMD3, PSME1, PTCH1, PTF1A, PTGER2, PTGER3, PTGFRN, PTGIR, PTGS2, PTHLH, PTK7, PTMA, PTPN12, PTPN2, PTPN22, PTPN6, PTPN7, PTPRC, PTPRH, PTRH2, PTX3, PUDP, PUM3, PUS3, PXDN, PYCARD, R3HDM4, RAB11A, RAB17, RAB20, RAB23, RAB2A, RAB2B, RAB32, RAB33A, RAB33B, RAB35, RAB3B, RAB5A, RABGGTB, RAC3, RACK1, RAD50, RAD9A, RAE1, RALGPS1, RAMP1, RANBP9, RAP2B, RAPGEF1, RAPSN, RARA, RARS1, RASAL1, RASD2, RASEF, RASGEF1C, RASGRF1, RASL12, RASSF1, RASSF2, RB1CC1, RBBP7, RBFA, RBL2, RBM28, RBM38, RBM4B, RBMS3, RBP5, RBPMS, RBX1, RCBTB2, RCN2, RCN3, RDH11, RDM1, REEP5, RELL2, RETNLB, RETREG2, REXO4, RFK, RFT1, RGCC, RGS16, RGS2, RHCG, RHD, RHOD, RHOH, RHOV, RHPN2, RIC3, RIDA, RINT1, RIOK3, RIPK2, RIPK3, RIPPLY3, RIT1, RMND1, RNASEH2C, RND1, RND2, RNF111, RNF121, RNF138, RNF139, RNF144A, RNF19B, RNF207, RNF26, RNF4, RNF43, ROR2, RPA2, RPL21, RPL22, RPL23A, RPL27, RPL34, RPL38, RPL9, RPP25, RPP30, RPRML, RPS26, RPS27A, RPS6KA4, RPS8, RPUSD2, RRAGC, RRAS2, RRM1, RRS1, RTL10, RTN1, RTP3, RXFP4, RYBP, S100A14, S100A3, S100P, SAA4, SACK1A, SAMD12, SANBR, SAP130, SAP30BP, SARAF, SBNO1, SCAMP1, SCAMP3, SCARB1, SCARB2, SCCPDH, SCD5, SCGB3A1, SCLY, SCNN1A, SCO1, SCOC, SCUBE1, SDC2, SDCBP2, SDF2, SDHAF4, SEC14L1, SEC14L4, SEC23IP, SEC61A2, SEC61G, SECISBP2, SEMA3E, SENP5, SENP6, SEPHS1, SERF2, SERGEF, SERP1, SERPINA3, SERPINA5, SERPINB1, SERPINB2, SERPINB9, SERPIND1, SETD9, SETX, SEZ6L, SFXN4, SFXN5, SGK3, SGPP1, SGSM3, SH2D1A, SH2D2A, SH3BGR, SH3BP4, SH3GL2, SHANK2, SHOX2, SHROOM3, SIPA1L1, SIRAL2, SIRPA, SIRT2, SKAP1, SLA2, SLAMF1, SLAMF7, SLC10A4, SLC10A6, SLC10A7, SLC12A5, SLC12A8, SLC13A3, SLC16A3, SLC16A6, SLC16A7, SLC16A8, SLC1A1, SLC1A2, SLC22A16, SLC22A5, SLC24A3, SLC25A1, SLC25A15, SLC25A37, SLC25A4, SLC25A40, SLC25A43, SLC25A46, SLC25A47, SLC25A5, SLC26A11, SLC26A3, SLC26A5, SLC27A2, SLC29A4, SLC2A3, SLC2A5, SLC30A3, SLC31A1, SLC32A1, SLC34A2, SLC35A5, SLC35B3, SLC35C1, SLC35D2, SLC35F6, SLC38A3, SLC39A4, SLC40A1, SLC43A1, SLC44A4, SLC44A5, SLC49A4, SLC4A4, SLC52A3, SLC5A10, SLC67A2, SLC6A11, SLC6A18, SLC6A2, SLC6A8, SLC71A1, SLC7A8, SLC9B2, SLC9D1, SLCO3A1, SLFN11, SLFN12, SLURP1, SMAD7, SMARCA5, SMIM43, SMNDC1, SMPD2, SMPDL3B, SMPX, SMS, SMYD5, SNAP25, SNAPC1, SNAPC2, SNCA, SNCAIP, SNCG, SNPH, SNRPA, SNRPB2, SNRPN, SNTB1, SNUPN, SNW1, SNX16, SNX2, SNX21, SNX24, SNX3, SNX7, SOCS3, SOCS5, SOD3, SOHLH2, SORBS3, SOS2, SOSTDC1, SOWAHA, SOX12, SOX2, SOX21, SOX7, SP1, SPAG6, SPATA18, SPATA6, SPATC1L, SPC25, SPCS2, SPDYA, SPI1, SPINK5, SPMAP2, SPMIP8, SPOCD1, SPR, SPRR1B, SPRYD7, SPTAN1, SPTBN2, SPTLC3, SPTSSB, SRD5A1, SRGN, SRM, SRSF2, SS18L1, SSBP2, SSX3, SSX7, ST6GALNAC2, ST6GALNAC3, STAB1, STAG2, STAMBPL1, STARD13, STARD4, STAT5A, STBD1, STC1, STEAP2, STEEP1, STK17A, STK33, STK40, STMN3, STON2, STRAP, STX16, STX6, STX7, STXBP3, SULF2, SULT4A1, SUMO1, SUMO3, SUN1, SUPT16H, SUPT20H, SUPT3H, SUPT5H, SUV39H2, SV2B, SVIL, SYF2, SYNGR3, SYT11, SYT7, TAB2, TAC1, TACC1, TACSTD2, TAF6L, TAFA4, TAL1, TAS2R16, TAS2R8, TAT, TBC1D19, TBC1D31, TBC1D4, TBCE, TBP, TBX1, TBX10, TBX3, TBX5, TBX6, TC2N, TCAF1, TCF12, TCF19, TCIM, TCIRG1, TCL1B, TCP1, TCP10L, TCTA, TDP1, TDRD1, TDRD5, TEAD2, TEKT5, TENT5B, TERF2, TEX261, TEX30, TF, TFF1, TFF2, TFG, TFPI, TGIF2, TGM3, TGM4, THBS1, THEM6, THOC7, THOP1, TIGAR, TIGD1, TIMP4, TINAG, TINAGL1, TIPE2, TKFC, TLCD5, TLE6, TLK1, TLR3, TLR6, TM4SF1, TM4SF18, TM4SF4, TM9SF2, TMC5, TMC7, TMCC2, TMED6, TMED7, TMEM106A, TMEM116, TMEM119, TMEM121, TMEM125, TMEM139, TMEM140, TMEM154, TMEM158, TMEM163, TMEM171, TMEM176B, TMEM35A, TMEM40, TMEM45A, TMEM63A, TMEM67, TMEM74, TMEM97, TMLHE, TMOD4, TMPRSS3, TNF, TNFAIP6, TNFAIP8, TNFRSF19, TNFRSF1A, TNFRSF1B, TNFRSF8, TNFRSF9, TNFSF13B, TNFSF4, TNFSF9, TNK2, TNKS, TNKS2, TNS1, TNS2, TOP3B, TOPORS, TOR1A, TOR4A, TP53BP1, TP73, TPBG, TPR, TRAF6, TRAPPC6B, TRAPPC8, TREM1, TREML1, TRIAP1, TRIB3, TRIM2, TRIM21, TRIM9, TRIOBP, TRIP4, TRPA1, TRPC1, TRPC4, TRPC4AP, TRPM1, TRPM8, TSC22D4, TSKU, TSLIG1, TSNAX, TSPAN18, TSPAN2, TSPAN3, TSPAN32, TSPAN33, TSPAN6, TSPYL2, TSSK3, TTC22, TTC23, TTC33, TTC5, TTK, TTPA, TTYH1, TUB, TUBA4A, TUBB6, TUBD1, TULP2, TUSC2, TUT4, TUT7, TWF2, TXNDC12, TXNL4B, TXNRD1, U2AF2, UBB, UBE2E2, UBE2G2, UBE2J1, UBE2L6, UBQLN4, UBR4, UBTD1, UCP1, UCP3, UFD1, UGT2B11, UGT8, ULBP1, UNC119, UNC45A, UPF2, UPF3A, UPK1B, UPP1, UQCRC1, UQCRH, URI1, USF2, USP34, USP38, USP54, UTP11, UTP25, UTP3, UTP4, VANGL1, VAT1, VCL, VEGFB, VIM, VPS37A, VPS37B, VPS72, VSIG2, VSNL1, VWCE, VXN, WASF3, WDR24, WDR3, WDR31, WDR47, WDR6, WDR75, WDSUB1, WFDC2, WFS1, WIF1, WNT10B, WNT6, WSB1, WWP1, XAF1, XPC, XPNPEP3, XPO7, XRCC3, YAE1, YIPF2, YJU2B, YPEL4, ZBED8L, ZBTB32, ZBTB45, ZBTB6, ZC3H15, ZC3H3, ZC3HAV1L, ZDHHC15, ZFAND2A, ZFP2, ZFP36, ZFP36L1, ZFP37, ZFYVE19, ZFYVE9, ZHX3, ZMAT5, ZMYND12, ZNF10, ZNF133, ZNF136, ZNF16, ZNF175, ZNF212, ZNF215, ZNF222, ZNF230, ZNF25, ZNF263, ZNF267, ZNF282, ZNF331, ZNF350, ZNF398, ZNF423, ZNF454, ZNF493, ZNF502, ZNF503, ZNF532, ZNF540, ZNF544, ZNF549, ZNF550, ZNF561, ZNF57, ZNF571, ZNF581, ZNF614, ZNF619, ZNF623, ZNF660, ZNF667, ZNF703, ZNF706, ZNF710, ZNF776, ZNF790, ZNF804A, ZNF85, ZNF875, ZNFX1, ZNHIT3, ZSCAN18, ZSCAN31, ZSCAN32, ZSWIM1

Column: Data_Sheet_1.xlsx-Supplementary_TableS2-Unnamed_8
Caption: CNAcor genes and 2,118 METcor genes were identified by the R package “geneCor” (See **Supplementary Table S1**)  Click here for additional data file
Genes (13): ATP6V1E2, CAT, FUOM, MAGEA10, MMP20, PPP1R17, RPS26, SLC25A37, SLC25A5, STEEP1, STK33, STX7, SULT4A1

Column: Data_Sheet_1.xlsx-Supplementary_TableS4-TableS4_A_list_of_subtype-specific_genes_from_mRNA_genes_Bold_red_texts_indicate_genes_appeared_in_Foundation_One_testing
Caption: CNAcor genes and 2,118 METcor genes were identified by the R package “geneCor” (See **Supplementary Table S1**)  Click here for additional data file
Genes (1673): A2M, AAR2, ABCA6, ABCB1, ABCB9, ABCC5, ABCD4, ACADSB, ACBD5, ACO1, ACOX1, ACP2, ACRBP, ACSL4, ACSL5, ACTG1, ACTG2, ACTN2, ACTR1A, ACTR5, ADAD1, ADAM2, ADAM32, ADAMTS1, ADAMTS17, ADAMTS19, ADAMTS4, ADAMTS5, ADAMTSL1, ADCK5, ADCY3, ADCYAP1, ADD3, ADGRE1, ADGRG2, ADHFE1, ADIPOR1, ADM, ADPRH, ADRB3, AFAP1L1, AGO3, AGPS, AGRN, AGTPBP1, AGXT, AHNAK, AHR, AIF1, AIG1, AJUBA, AKAP12, AKT2, ALDH4A1, ALDOC, ALG10, ALOX5AP, ALOXE3, ALPK2, ALX4, AMDHD2, AMH, AMHR2, AMN, AMOT, AMPD1, AMPH, AMT, AMZ2, ANAPC4, ANAPC7, ANKDD1A, ANKHD1, ANKRD10, ANKRD11, ANKRD13B, ANKRD33, ANKRD40, ANKS3, ANPEP, ANTXR2, ANXA2R, ANXA3, ANXA5, AP4E1, APAF1, APBA2, APOBEC3F, AQP3, AQR, ARFGAP3, ARHGAP17, ARHGAP22, ARHGAP26, ARHGAP31, ARHGAP42, ARHGAP44, ARHGAP5, ARHGDIB, ARHGEF6, ARID2, ARID3A, ARK2C, ARL4A, ARMC3, ARMCX1, ARPC1A, ARRB1, ASB2, ASB9, ASS1, ATCAY, ATF7IP2, ATG13, ATG4D, ATM, ATP11A, ATP13A2, ATP5F1B, ATP5MF, ATP6AP2, ATP6V1C1, ATP6V1E2, AXDND1, B4GALT4, BANK1, BANP, BCAM, BCAR1, BCAS3, BCDIN3D, BCKDHA, BCL2L12, BCLAF1, BEST2, BIRC5, BIRC6, BIVM, BLVRA, BLVRB, BMF, BMP2K, BNC1, BNC2, BNIP1, BPIFC, BPTF, BST1, BTBD10, BTG3, BTN3A2, C12orf43, C17orf78, C18orf32, C19orf18, C1QBP, C3, C4BPA, C8orf34, C8orf58, CA13, CAB39, CACNA1A, CACNA1H, CACNB3, CADPS2, CALB1, CALCOCO2, CALD1, CALML4, CAMSAP3, CAPG, CAPN11, CAPN6, CARD11, CASP4, CATSPER1, CAV2, CAV3, CBL, CBLN3, CBR1, CCAR1, CCDC172, CCDC22, CCDC33, CCDC57, CCDC66, CCDC88A, CCDC90B, CCDC92, CCDC9B, CCIN, CCL21, CCN1, CCNA1, CCNE2, CCNF, CCNL1, CCNL2, CCNQ, CCNT1, CCR6, CD160, CD180, CD1C, CD22, CD244, CD40, CD58, CD82, CD93, CD96, CDC25C, CDC26, CDC37L1, CDC42EP3, CDC42SE1, CDCA3, CDH22, CDK17, CDK6, CDKL1, CDKN3, CDYL2, CELF5, CELSR3, CEMIP2, CEMP1, CENATAC, CENPB, CENPK, CENPL, CENPQ, CEP128, CEP164, CEP192, CERS2, CERS6, CETN1, CFAP68, CFAP70, CFD, CH25H, CHAD, CHCHD2, CHCHD6, CHD2, CHKA, CHL1, CHLSN, CHMP7, CHRDL2, CHRM4, CHST2, CHST6, CHUK, CIB2, CIBAR1, CIDEB, CIITA, CIP2A, CISD1, CKAP5, CKMT1A, CLCA2, CLCN4, CLDN1, CLDN11, CLEC1A, CLEC5A, CLEC9A, CLIC4, CLIP4, CLPP, CLPTM1L, CLUL1, CLYBL, CMBL, CNEP1R1, CNGB1, CNKSR3, CNNM2, CNNM3, CNPPD1, CNR1, CNTD1, COG5, COIL, COL12A1, COL18A1, COL4A6, COL9A3, COMMD2, COMMD4, COMMD7, COMT, COMTD1, COPG1, COPS5, COQ10B, COQ5, COQ9, CORO1B, COX11, COX17, COX7A2, CPM, CPVL, CPXM2, CRABP1, CRACD, CRELD2, CRHR2, CRNKL1, CRYAB, CRYGD, CRYZ, CSNK1A1, CST7, CST8, CSTB, CTDNEP1, CTDSPL, CTDSPL2, CTNNBL1, CUBN, CUL4B, CWC25, CXCL1, CXCL13, CXCL2, CXCL8, CXXC5, CYB5B, CYB5R2, CYC1, CYP11A1, CYP2D6, CYP39A1, CYP51A1, CYP7B1, DAB2, DACT2, DAPL1, DAPP1, DAXX, DAZAP2, DBNDD1, DBNL, DBP, DBX2, DCBLD2, DCK, DCLK2, DCPH1, DCPS, DDIT4L, DDR2, DDX19B, DDX41, DDX50, DDX55, DEFA3, DEFB1, DENND1C, DENND2A, DEPDC7, DEXI, DFFB, DGCR6L, DGKA, DGKI, DHRS13, DHX32, DIAPH2, DIP2A, DIP2B, DIPK1B, DIPK2B, DIRAS3, DISP2, DLX3, DMKN, DMTF1, DNAJC5, DNALI1, DNASE1L3, DNTTIP2, DOCK8, DOK5, DOP1A, DPP3, DPY19L3, DPYSL5, DRC10, DRC9, DSC3, DSN1, DST, DTL, DUS3L, DUSP22, DYNLRB1, DYRK3, DZIP1L, DZIP3, E2F1, E2F8, EBF4, ECHDC1, EED, EEF1A2, EFCAB3, EFCC1, EFEMP1, EGFR, EGR1, EHBP1L1, EIF1, EIF2S2, EIF4E, EIF4G2, EIPR1, ELAVL3, ELK3, ELMO1, ELOC, EMB, EMC3, EMC6, EMILIN2, EMX2, ENOX1, EOLA2, EPC2, EPDR1, EPHA2, EPHA4, EPHX2, ERAL1, ERCC5, ERGIC1, ERN1, ESPL1, ETAA1, ETNK2, ETV5, ETV6, EVC, EXOC2, EXTL3, EYA1, F8, FAAP100, FADD, FAF1, FAIM, FAM110A, FAM110C, FAM133B, FAM135A, FAM209B, FAM217A, FAM222A, FAM24A, FAM3D, FAM50A, FAM81B, FAM89A, FAM91A1, FARP1, FARP2, FAS, FBLIM1, FBN2, FBXL20, FBXL3, FBXL7, FBXO32, FCAR, FCGR2B, FCHSD1, FCRL4, FGB, FGD3, FGF10, FGF14, FGF7, FHL5, FKBP3, FKBP4, FLRT2, FMNL1, FMO2, FMO4, FNBP4, FNDC3B, FNDC4, FOLR1, FOS, FOXA1, FOXD1, FOXD2, FOXN3, FOXO1, FOXQ1, FRMD6, FST, FUT8, FXYD1, FYRD1, FZD3, FZD6, FZR1, GABBR2, GABRE, GABRP, GAL, GALNT12, GALNT17, GALNT5, GAMT, GAS1, GAS2L1, GAS2L3, GATA1, GBP7, GCC2, GCDH, GCSAM, GDF10, GDF11, GDI1, GDPD3, GEMIN4, GEMIN5, GHITM, GHRL, GIMAP8, GIPC3, GLA, GLI1, GLIS2, GLRX5, GMFG, GMNN, GNA13, GNG11, GNG13, GNG5, GNL2, GOLGA8A, GOLM1, GP1BA, GPC3, GPD1L, GPHA2, GPR160, GPR18, GPR84, GPR87, GPRIN2, GPX2, GPX4, GRB2, GRB7, GRHL3, GRID1, GRIK3, GRIN2C, GRINA, GSK3A, GSN, GSPT1, GSTP1, GTF2E1, GTF2H5, GTF3C2, GUCA1A, GUCY1B1, GUCY2D, GXYLT1, GYPC, H2AC13, H2AC14, H2AC15, H2AC4, H2AJ, H2BC21, H4C8, H4C9, HACD1, HACD4, HAO2, HARS2, HBEGF, HCAR1, HCN3, HDAC10, HDAC11, HDGFL3, HEBP1, HEG1, HELB, HELZ, HELZ2, HENMT1, HID1, HIVEP1, HMCN1, HMGB2, HMX2, HOXA7, HOXB4, HOXC10, HOXC11, HOXC5, HP1BP3, HPCA, HPDL, HPGD, HRAS, HRH1, HRH2, HROB, HS1BP3, HSP90B1, HSPA2, HSPA9, HSPB1, HTRA2, HUS1B, HYAL3, IFI16, IFIT1B, IFITM3, IFNAR2, IFNGR2, IFRD1, IFT172, IGF1, IGF2BP1, IGFL1, IGHMBP2, IL15RA, IL1RN, IL21R, IL27RA, IL2RG, IL4R, IL7, INPP1, INTS2, IQGAP1, IRAG1, IRAG2, IRF2, IRGQ, ISCA2, ISL2, ITGA8, ITGAM, ITGB6, ITGB8, ITPK1, JDP2, JHY, JRKL, KATNAL1, KBTBD4, KBTBD6, KBTBD8, KCNE5, KCNG4, KCNJ11, KCNJ16, KCNJ3, KCNK15, KCNK5, KCNQ2, KCTD12, KCTD13, KCTD14, KCTD18, KDF1, KHK, KIAA0586, KIF11, KIF17, KIF20A, KIF22, KIF27, KIF4A, KIF4B, KISS1R, KITLG, KLC2, KLF13, KLF4, KLHDC2, KLHL29, KLK11, KLK14, KLK6, KLK7, KLRC4, KLRG1, KMT5C, KPNA2, KRCC1, KRR1, KRT15, KRT16, KRT18, KRT34, KRT4, KRT5, KRT6A, KRT6C, KRT8, KRTAP17-1, KRTAP5-9, KTN1, L3MBTL1, L3MBTL2, LACC1, LACRT, LAIR2, LAMA4, LAMB3, LAMC2, LAPTM4B, LARP7, LASP1, LAT, LCA5, LCE1F, LCE3B, LCOR, LCP2, LDB1, LDLR, LEAP2, LECT2, LETMD1, LHX4, LIF, LIG1, LIMS1, LIN7A, LIN7B, LIPG, LMAN2L, LMO2, LMX1B, LNX1, LONRF1, LPIN3, LRATD2, LRBA, LRFN2, LRP11, LRP12, LRR1, LRRC1, LRRC23, LRRC40, LRRC43, LRRC4C, LRRC71, LRRC73, LRRN1, LRRTM2, LSM5, LUZP1, LY75, LY86, LYZL6, LZTS2, MACROD1, MAD1L1, MAD2L1BP, MADCAM1, MAGEE2, MAGOH, MAL, MALL, MALT1, MAML2, MAN2C1, MAP1LC3C, MAP2, MAP2K2, MAP2K3, MAP2K6, MAP3K14, MAP3K8, MAP4K4, MAP4K5, MAPK13, MAPK4, MAPRE2, MARVELD2, MATN2, MATR3, MBNL1, MBP, MBTPS2, MCAM, MCOLN3, MCRS1, MEAK7, METTL2B, METTL8, MFGE8, MFN2, MFSD8, MGAT3, MICU3, MID1, MIDN, MIEN1, MIER1, MINPP1, MISP, MKRN2, MKRN3, MLIP, MLLT1, MLPH, MMP20, MMP24, MMP7, MNAT1, MOB3C, MOBP, MOCS3, MON1A, MORN3, MOSMO, MPHOSPH9, MRFAP1, MRGPRE, MRGPRX2, MRM2, MRO, MRPL12, MRPL20, MRPL49, MRPL50, MRPS16, MRPS18A, MRPS21, MS4A6A, MSANTD3, MSN, MST1R, MSTN, MT1G, MTARC1, MTCH1, MTF1, MTHFD1L, MTMR11, MTMR3, MTO1, MTPN, MUC16, MUC7, MUCL3, MUSK, MVK, MXD4, MXRA5, MYBPC2, MYBPC3, MYH3, MYH7B, MYLIP, MYO1F, MYOC, MYOM1, NAA15, NAALADL1, NAB1, NABP1, NANOS3, NAPB, NAT10, NCBP2, NCK1, NCLN, NCOA1, NDNF, NDRG2, NDST4, NDUFA12, NDUFAF1, NDUFS3, NECTIN3, NEDD4L, NEFH, NELFE, NFATC1, NFATC4, NFE2L2, NFIA, NFIL3, NHERF1, NHERF4, NIBAN1, NIPSNAP2, NKAPL, NKX2-3, NLRP5, NME1, NME4, NME8, NMNAT1, NMRK1, NMRK2, NNAT, NOC4L, NOD1, NOL7, NOTCH2, NPAS3, NPC1L1, NPFFR1, NPHP3, NPM2, NPTX2, NR3C1, NRG1, NSG1, NT5C3A, NT5C3B, NT5E, NTF3, NTRK2, NUBP2, NUDCD3, NUDT4, NUF2, NUFIP2, NUP153, NUP42, NUP85, NUSAP1, NUTF2, NXPE4, OBP2A, OGFRL1, OIP5, OPHN1, OPN3, OR10A6, OR10G2, OR10G7, OR10P1, OR11H6, OR11L1, OR2B2, OR2G3, OR2T2, OR2T34, OR4D6, OR4N4, OR4Q3, OR51B4, OR51G1, OR51L1, OR52E6, OR5AS1, OR7G3, OR8G1, ORM2, OSBP2, OSBPL9, OSGEP, OSR2, OTOR, OTP, OTULINL, OVOL2, P3H1, P3H2, P3H4, PABIR3, PABPN1, PAFAH1B3, PAGE1, PAIP1, PAIP2, PAK4, PALD1, PALLD, PAM, PARD6A, PARD6B, PARL, PARS2, PARVB, PATZ1, PBOV1, PBX4, PCBP2, PCDH18, PCDH8, PCDHB16, PCDHGA7, PCED1A, PCSK5, PDCD7, PDCL3, PDE10A, PDE4B, PDE8A, PDGFRA, PDLIM5, PDZK1, PDZRN4, PECR, PEG3, PELI1, PES1, PEX14, PFKFB1, PFKFB4, PFKM, PGAM1, PGAP4, PGBD2, PGBD5, PGLYRP2, PGLYRP4, PGM1, PGRMC2, PHB1, PHC2, PHETA1, PHF20, PHLDA1, PHTF2, PI3, PI4KA, PIGM, PIGU, PIGX, PIK3CD, PIK3R4, PILRB, PIM3, PIP4K2C, PIP4P1, PIP5K1B, PIWIL4, PKMYT1, PLA2G4A, PLAAT1, PLCE1, PLCG1, PLCL2, PLCXD3, PLD4, PLD5, PLEKHA1, PLEKHA5, PLEKHB2, PLEKHF2, PLEKHN1, PLGRKT, PLOD2, PLOD3, PLPP2, PLPPR4, PLRG1, PLSCR3, PLXNA1, PML, PNKP, POLD2, POLG2, POLK, POLR2D, POLRMT, POPDC1, PORCN, POT1, POU4F2, PPARGC1A, PPIG, PPIL1, PPL, PPM1F, PPM1M, PPP1R10, PPP1R14C, PPP1R18, PPP1R1A, PPP1R36, PPP2R1A, PPP2R5C, PPP3R2, PPP5C, PPP6R3, PPT1, PRB2, PRB3, PRC1, PRDM4, PRICKLE2, PRKAG2, PRKCA, PRKCD, PRKN, PRMT1, PRMT5, PRMT6, PRNP, PRODH, PROM1, PROP1, PROS1, PRR16, PRR3, PRR30, PRRT3, PRTN3, PRUNE2, PSCA, PSMA6, PSMB10, PSMB8, PSMD13, PSMD3, PSME4, PSORS1C1, PTBP1, PTF1A, PTGER3, PTGS2, PTMA, PTPN1, PTPN21, PTPN22, PTPN7, PTPRC, PTPRE, PTRH2, PTTG1, PTX3, PUS3, PVALB, PXDN, PYCR3, QPCT, QSOX2, R3HDM4, RAB11FIP2, RAB18, RAB1B, RAB20, RAB23, RAB33A, RAB43, RABEP2, RABGGTA, RABIF, RAC3, RACGAP1, RAD9A, RAE1, RANBP9, RAPSN, RARA, RASD2, RASGRF1, RASGRP4, RASSF1, RASSF2, RB1CC1, RBBP8, RBM12, RBM22, RBM7, RBMS3, RBP5, RCAN2, RCAN3, RCBTB2, RDH16, REEP5, RELL2, RETNLB, RETREG1, RETREG2, RETREG3, RFX3, RGCC, RGS1, RGS2, RGS6, RHEBL1, RHPN1, RIC3, RIN3, RIOK3, RLN1, RMDN1, RMND1, RMND5B, RND1, RNF11, RNF138, RNF139, RNF144A, RNF181, RNF212, RNF32, RNF43, ROBO3, ROCK2, ROPN1, ROPN1B, RPA2, RPAP1, RPL12, RPL22, RPL34, RPN2, RPP25L, RPS27A, RPS6KA4, RPS6KB1, RPS8, RRAGC, RRAS2, RREB1, RRH, RRM2, RSPH6A, RTBDN, RTN1, RTN4RL2, RTP3, RUFY1, RUNX1, RUVBL1, RUVBL2, RWDD2A, RYK, SAA4, SACK1E, SACK1H, SAMD7, SAMD9L, SAPCD2, SATB2, SAXO4, SBK1, SCAF8, SCAMP1, SCAMP3, SCAMP4, SCARA5, SCARB1, SCARB2, SCGB3A1, SCLT1, SCML1, SCN5A, SCYL2, SDC2, SDC3, SDCBP, SDCBP2, SDCCAG8, SDF2, SDHA, SEC14L2, SEMA3E, SENP5, SENP8, SERF2, SERGEF, SERPINA5, SERPINB3, SERPIND1, SETX, SEZ6, SF1, SF3A3, SFXN1, SFXN3, SFXN4, SGCA, SGPP1, SH2D2A, SH3GL2, SH3GLB1, SH3PXD2A, SH3PXD2B, SHARPIN, SHC4, SHE, SHROOM3, SINHCAF, SIRPB2, SIRT6, SLC10A4, SLC10A7, SLC12A5, SLC16A6, SLC16A7, SLC16A8, SLC18A1, SLC18B1, SLC19A1, SLC1A1, SLC22A16, SLC25A1, SLC25A15, SLC25A19, SLC25A23, SLC25A37, SLC25A4, SLC26A9, SLC34A2, SLC35A1, SLC35C1, SLC35E4, SLC35H1, SLC36A4, SLC37A1, SLC39A3, SLC3A2, SLC40A1, SLC43A1, SLC49A4, SLC4A4, SLC4A7, SLC5A10, SLC5A12, SLC67A2, SLC6A18, SLC6A2, SLCO1B1, SLCO3A1, SLFN11, SLFN12, SMC6, SMCHD1, SMCP, SMG7, SMG8, SMIM29, SMPD2, SMURF2, SNAP25, SNCAIP, SNTB1, SNX17, SNX7, SNX8, SOCS3, SOCS5, SOD3, SOHLH1, SORBS2, SORBS3, SOSTDC1, SOX13, SOX2, SOX7, SPACA4, SPAG1, SPATA18, SPATA32, SPATA6, SPATS2, SPC25, SPICE1, SPINK13, SPON1, SPR, SPRING1, SPRN, SPTAN1, SPTBN2, SPTLC3, SPZ1, SQLE, SRMS, SRPX, SRSF11, SRSF5, SRSF6, SSTR3, SSX3, SSX7, ST3GAL1, ST6GALNAC2, ST6GALNAC3, STARD13, STARD4, STAT5A, STBD1, STC1, STEAP2, STH, STK33, STK40, STMN2, STMN3, STOX2, STPG1, STT3B, SULF2, SULT4A1, SUPT16H, SUPT6H, SURF1, SUZ12, SVIL, SYF2, SYNGR3, SYPL1, SYT11, SYT4, SYT7, SZT2, TACC1, TACR2, TACSTD2, TAF1A, TAF9, TAFA4, TANC2, TANGO2, TARBP2, TAS2R4, TBC1D20, TBC1D22A, TBC1D2B, TBC1D4, TBC1D8B, TBCA, TBX5, TCAIM, TCEA3, TCEAL3, TCF12, TCF19, TCF23, TCL1B, TEAD2, TENT4B, TENT5B, TESPA1, TEX10, TEX14, TEX44, TF, TGFBR2, TGM3, THBS1, THEM6, THOC7, THTPA, THYN1, TIAM2, TIGD6, TINAGL1, TIPE2, TKFC, TLR10, TLR3, TLR6, TM4SF1, TM4SF18, TMC5, TMED9, TMEM116, TMEM119, TMEM154, TMEM18, TMEM248, TMEM54, TMEM62, TMEM97, TMIE, TMOD4, TMPO, TMPRSS3, TMPRSS4, TMTC3, TNF, TNFAIP8, TNFRSF13B, TNFRSF1B, TNFRSF9, TNFSF15, TNFSF9, TNIK, TNKS2, TNNI2, TNNI3K, TOM1, TOMM22, TOMM70, TONSL, TOP6BL, TOR2A, TOX2, TOX4, TPH2, TRAF3, TRAF6, TRAFD1, TRAM2, TRIB3, TRIM2, TRIM25, TRIM27, TRIM47, TRIM56, TRIM62, TRIM66, TRIM73, TRIP11, TRMT13, TRPC1, TRPC4AP, TRPM5, TRPM8, TSEN54, TSHZ2, TSKU, TSPAN17, TSPAN18, TSPAN32, TSPAN6, TTC21B, TTC22, TTC23, TTC5, TTC9B, TTI1, TTLL4, TUB, TUBA1A, TUBB6, TUBD1, TUFT1, TUT7, TXNRD1, UBAP1, UBE2J1, UBE2S, UBE2W, UBQLN4, UCHL3, UCKL1, UGT2B10, UHMK1, ULK1, UNC45B, UNG, UPF3B, UPP1, UQCRC1, UQCRH, URB1, USP30, USP38, USP4, USP6NL, UTP11, UTS2, VASH1, VAT1, VEGFC, VIM, VMAC, VMP1, VPS13A, VSNL1, VWCE, WASF3, WBP1, WDFY1, WDR24, WDR25, WDR75, WDR76, WDR89, WEE1, WIF1, WNK1, WNT10B, WNT11, WNT2B, WNT6, WNT8B, WWP1, XPNPEP3, XRCC6, YJU2B, YPEL4, ZBED8L, ZBTB1, ZBTB14, ZBTB2, ZBTB38, ZC3H12C, ZC3H3, ZC3H8, ZCWPW1, ZDHHC3, ZFAND1, ZFAND3, ZFHX3, ZFP2, ZFP36, ZFP36L1, ZFP37, ZFP69, ZFYVE19, ZHX2, ZMAT5, ZMYND12, ZNF106, ZNF133, ZNF16, ZNF165, ZNF18, ZNF2, ZNF215, ZNF22, ZNF24, ZNF25, ZNF257, ZNF263, ZNF317, ZNF335, ZNF34, ZNF347, ZNF365, ZNF439, ZNF454, ZNF502, ZNF532, ZNF549, ZNF57, ZNF607, ZNF618, ZNF623, ZNF624, ZNF660, ZNF667, ZNF703, ZNF709, ZNF710, ZNF783, ZNF789, ZNG1E, ZNRF3, ZP4, ZSCAN18, ZSCAN20, ZSWIM1
